Paper: PMC9677559
Gene lists read by software from the paper's tables and supplementary files (Rummagene). Names were converted to human gene symbols, whatever the organism studied; row order is not kept.

Column: mmc6.xlsx-01_mRNA_normalized_linear_data-Unnamed_2; mmc6.xlsx-03_Probe_annotations-Unnamed_1
Caption: Multimedia component 6
Genes (767): MAPKAPK2, APBB1IP, NCF1, TNFRSF10B, PLEKHA1, CHUK, SEM1, THOP1, ATG12, CD247, TAP2, PTK2B, ETS1, MAP2K2, PIK3CA, RPS6KA1, MAPK14, PSMB9, TBX21, CCL17, CCL22, MAP3K5, CD59, PARP1, ADORA2A, IL18R1, NLRC5, CARD16, CASP3, CD80, ACSL3, TRIM5, IL12RB2, TNFSF18, TANK, FCGRT, KLRB1, IL22RA2, CDK4, VAMP3, ANPEP, UBE2L6, IRF1, SELE, EVL, SOD1, CASP4, KLRD1, THBS1, CCL13, GK, AKT2, IL2RB, ACKR2, CTSG, CCNC, PLEK, ADGRE5, F5, ACOX1, IRF9, CEACAM3, CD6, IL10RB, ITGAM, IL16, IL11RA, MX1, CD84, NCR1, CCR6, BLK, RACK1, ULK2, JAK2, CD38, CYP2E1, IL1R1, CASP10, IFIT2, ALOX5AP, GBP2, CDH1, TRIM56, HSD11B1, CD40, ALPK1, ATP6V0D1, CCL23, RNF114, ATM, SELENOS, CD3G, ABCF1, IFNA5, CCL24, KRAS, HLA-DMA, CD22, CCL2, IL1R2, IL2RG, IL1RAPL2, RAB5C, ITLN1, LAMP2, ADAR, CD79A, PAK1, RIPK1, DYSF, RSAD2, ICOS, PTGS2, LTF, MAP1LC3A, NDUFS8, CCR1, FOS, TRIM6, NFAT5, IL7, LANCL1, GUCY1B1, JAK1, EIF2AK3, MAP3K1, CD8B, IL17RC, RBPJ, LILRA6, SIRPA, CASP1, CTSL, HLA-DQA1, PSMB8, CFLAR, IL3, IL13, MAPK1, NFE2L2, IL9, ATG13, PXN, CSF1R, CSF3R, SIGIRR, EIF3F, IL31RA, IL22RA1, PRDM1, VEGFA, IFNA8, CD86, CXCL8, TLR4, EPHX2, NLRP1, TNFSF9, NFKB1, SPI1, STAT1, PDCD1, CAP1, MCL1, ENTPD1, CXCR3, OAS2, P2RX7, IFI27, FAS, HCK, NFATC2, PYCARD, PIK3R4, CSF2, TXN, PTGER4, NOX1, VWF, IFNB1, TLR8, IFI16, IRF3, CXCR5, PELI2, GUCY1A1, CCL7, CTSS, GCA, CD3D, DERL1, AP1S2, SP100, IL13RA2, EOMES, MEFV, HLA-DRA, TIGIT, HLA-DPB1, IL3RA, SP1, MAPK8, DHX58, CCL18, IL18RAP, TPP1, TBP, PRKCQ, SH2D1A, MLKL, CBFB, RPS6KA3, IFNLR1, CD4, IFNG, CD36, AHR, MAF, C1QBP, MARCKS, LAT2, MGAM, ATP6AP2, IL17RA, IL36RN, HK3, PPIA, GBP1, PTPN6, APEX1, LILRB2, CREBBP, CD81, CXCL11, MAP2K7, PIK3C3, TOLLIP, CRP, IL17RE, TRAF3, IL1RAP, IRAK4, ARRB2, IL23R, MARCO, CXCL13, IL10, TXNIP, GNS, CXCL6, ACE, BATF, IL1B, RELB, CXCL1, MIF, C2, MS4A7, IL11, TNFRSF18, MAP3K8, ITK, GNLY, S100A12, CD3E, BDKRB1, IL12A, LCK, AIM2, HLA-DQB1, CX3CL1, RIPK2, IKBKG, RNF135, MT2A, CXCL12, CCL8, LRRK2, PTPN4, ICAM3, IFIH1, MS4A2, IDO1, CCR8, CSF1, ALAS1, ITGAE, RHOG, HDC, MS4A4A, WIPI1, SUGT1, STAT5B, HPRT1, LYN, ACSL4, IKBKE, CD244, MAP3K7, IL20RA, PSAP, HAVCR2, STAT2, APOL6, LAMP3, GAB2, FCAR, IFIT1, KIR2DL3, IL15, ALOX15, ATP6V1B2, CBLB, MAPK9, UBE2N, IL36A, ATG4A, AP1G1, BCL2L1, ATG3, EIF2AK2, TCN2, CXCL2, IL17D, JAK3, TRIM21, ATG7, RB1CC1, MME, PANX1, TNF, CPA3, SOD2, KIR2DL1, CXCL17, HLA-B, ITGB7, PRKCSH, IL31, MAP3K3, REL, IL32, GLB1, PECAM1, TAB1, TNFSF4, NKG7, SLC2A3, TNFSF10, PDHB, NPC2, WAS, TBK1, CD79B, IFNAR1, TGFB2, KLRK1, TNFRSF4, CCR4, TCL1A, AP1M1, NRDE2, CCR10, IL6ST, FCRL2, HLX, LAMP1, PIK3R5, APP, SDHA, IL9R, CXCR4, CGAS, CCL20, KDM6B, CCR3, HSP90AB1, IL21R, PLAUR, TLR3, RAB7A, STT3B, ZAP70, CD28, IL17A, TRIM25, STAT4, HERC5, EBI3, ISG15, NCF4, BCL6, SMAD4, IL4, CTLA4, TLR9, FPR1, TMPRSS2, MTOR, SCARB2, STAT3, CCR7, HMOX1, CASP5, LILRA3, CCL16, FCRL4, BCL3, KPNB1, DIABLO, CSF2RB, PIK3CD, GZMH, IL17B, TCF7, IL24, NGLY1, IFNAR2, LAG3, GLA, MAVS, NOTCH1, ALPL, PRCP, RIGI, LCP2, PIK3CG, SPIB, GZMB, IL21, TRIM22, JAML, ATF4, NCR3, GZMA, CBL, UBA52, ACKR3, GUSB, DNAJA2, IL17RD, IL18BP, IL38, BECN1, IL7R, ELANE, LRG1, TNFRSF17, IFNGR2, CX3CR1, CD14, ACSL1, IL12RB1, GATA3, JUNB, IL10RA, CXCL10, HLA-DOB, SAMHD1, CD1E, AKT3, CTSZ, ACKR4, NFKB2, CASP8, IRF4, STRAP, IL27, GBP5, RGMA, IL12B, PLCG1, FOXO1, NOS2, STK11IP, SMAD5, TLR5, STING1, TGFBR2, DTX3L, CCL15, GBP4, CCL21, PTGER2, PDCD1LG2, IFNK, ALOX12, IFITM2, MSRA, IL4R, STAT5A, VSIR, CD44, ALOX5, TAP1, NEU1, YWHAQ, CD276, ERN1, NFATC1, RASGRP1, MVP, STAT6, TNFSF13B, IFITM1, IL22, LILRA5, SELL, CARD11, GADD45B, ULK1, CSF2RA, PSTPIP1, IGFBP7, NLRP3, JUN, HLA-E, HMGB1, NAMPT, CXCL14, IFNA2, CYSTM1, ACVR1, HLA-DPA1, IL17RB, OSM, CCL14, ICOSLG, RUNX3, PLAU, CCL19, IL15RA, SMAD3, EGLN1, PSMB10, TRAF6, CCL1, XBP1, IL36B, TLR2, TAB2, TRAF2, BPI, IL33, CXCL16, C5, SERPINA1, TMEM140, MYC, IL6R, TNFRSF1A, PELI1, CCL27, TYROBP, DDAH2, PSEN1, NTNG2, IL36G, ADGRG3, PRKCD, IL19, TLR7, TGFB3, TNFRSF25, LEF1, PLG, IL1RAPL1, NT5E, ATG10, XAF1, CD274, PFKFB3, ZBP1, TNFRSF9, CCL11, LCP1, MRPS7, TRIM33, GBA1, CD19, PIK3R6, FCGR2A, ITGB2, IL26, KLRC1, TGFB1, IFI35, GSK3B, LTA4H, CXCR2, FYN, AGT, OAS3, NFATC4, VRK3, TLN1, RNF31, CD27, HSP90AA1, RELA, CD68, FBXO6, LAT, IL34, SIGLEC5, SORT1, CR1, XCR1, LTC4S, PLIN4, OAZ1, LITAF, IL36R, IL20RB, IL5RA, PNOC, CCR5, LDHB, RASGRP4, CUL1, SOCS1, LIMK2, HLA-C, IL25, IL27RA, BCL2, HPGD, APOBEC3G, IRAK3, CXCR1, C5AR1, MAP2K3, FURIN, GSTM4, ITPR3, TRAM1, LCN2, BDKRB2, IL17C, BST2, NAE1, PRF1, BCR, CTSA, SLC11A1, CD70, RPS6KB1, NOD2, NRAS, NMT1, CRK, CD2, MAFB, TRAT1, IL1A, LIF, FOXP3, CCRL2, CXCL9, CEBPB, PIK3R3, CD209, CXCR6, RAB31, IKBKB, IL18, IFIT3, TLR6, IRF7, CTSW, MRC1, DDX5, CCL28, IL37, HLA-A, IL5, MAP2K4, C3AR1, DDIT3, CD8A, CCL26, PLCG2, IFITM3, ITGAL, IL2RA, MS4A1, LTBR, IL1RN, HSP90B1, HLA-DMB, PGK1, ITGAX, RNASEL, RAF1, ATF6, SSR1, OASL, MYD88, NLRC4, DEFA4, DNAJC10, ATF2, SYK, TYK2, TIMP2, VCAM1, CCL5, TBXAS1, NCF2, IFI6, HAMP, TXK, RAC2, AIF1, HCST, PTPRC, IL6, C3, FASLG, CD163, IL13RA1, SOCS3, MAPK13, NFATC3, IL33R, IL17F, CCR9, CCL25, CD40LG, OS9, TCIRG1, CXCL5, IFI44, NEO1, LTB, IRAK1, CCR2, BNIP3, PARP9, IFNL4, IFNL1, FPR2, CD69, RBCK1, CXCL3, TLR1, IL23A, CALM1, PRKCA, TIFA, OAS1, RIPK3, IL2, MDFIC, IFNW1, FGR, IL20, CSF3, PLAT, PIK3CB, MKNK1, GPX7, AKT1, IFNA6, DDOST, LGALS3

Column: mmc6.xlsx-02_Normalized_log2_data-Unnamed_2
Caption: Multimedia component 6
Genes (765): IFIT2, IL7R, GBP2, IL32, IFNG, AP1M1, MAP2K2, RAB5C, FPR1, LCN2, PIK3R4, OAS2, ISG15, IL26, CD2, MRC1, TCL1A, IL17RA, VWF, MSRA, IL13RA2, BCL3, NAMPT, PTGS2, AIM2, CXCL6, GZMA, CXCL1, HSP90AA1, CD3E, ATP6V1B2, LAT, HLA-DQB1, LCP1, TBK1, GUSB, CD1E, CBFB, NCF4, IL1RAP, TRAT1, IFNAR2, CXCR6, CCL22, TRAF6, ALPL, PELI2, APBB1IP, RAB31, RPS6KB1, HLA-A, HLA-E, FOXP3, SP1, CD59, HLA-C, CCL7, LIF, IL17D, ACSL4, MAP1LC3A, CD274, CSF1R, HERC5, IL1RAPL1, IL17B, KLRK1, CD86, LDHB, IL17C, CCL24, PIK3CD, OAS1, ITGB7, NT5E, IL13RA1, CD8A, HSP90B1, PRCP, CCL13, FCAR, IL6ST, CCRL2, NLRC5, YWHAQ, DHX58, CPA3, CCL14, FYN, MTOR, CX3CL1, IFIT3, PDCD1LG2, SLC11A1, CARD11, EIF2AK3, MS4A4A, PTPRC, IL12A, KDM6B, RIPK3, ATP6V0D1, CCL26, STAT2, ENTPD1, MAPK14, CD14, BECN1, CTSW, SUGT1, IL1RAPL2, MAP3K1, PFKFB3, CEBPB, PRKCSH, HPGD, CXCR5, LILRA3, PTPN4, NCR1, IL18, TLR1, TRIM6, CCL25, PLCG1, HCK, MS4A7, IFI35, FCGRT, IL18RAP, IL17F, NFATC2, MAP2K3, IL9, NFKB1, IGFBP7, MVP, CCL21, FAS, CCL15, NRAS, NFATC1, IL1B, BNIP3, OASL, ITGAE, ACVR1, MAPK9, CXCL10, BCL6, TRIM5, APP, MAPK1, VEGFA, LRRK2, HAMP, ITPR3, IFI16, TMPRSS2, AKT2, PLEK, CDH1, TNFRSF1A, GZMH, MME, CCR9, C2, HMGB1, NPC2, IL2RG, CD6, ALOX12, HLA-DOB, STT3B, IL15, NFAT5, VRK3, IL6R, STAT1, PYCARD, NFATC4, LTF, RUNX3, ADAR, EIF2AK2, PLG, RELB, SMAD4, LTBR, C3, RNF114, PXN, JUN, P2RX7, DDIT3, CD80, GBP5, SH2D1A, TGFBR2, ELANE, IL36B, HLA-B, CD247, ICAM3, IKBKE, MAVS, IL22RA2, ICOSLG, IL31RA, SIGLEC5, IRAK4, ALOX5, IL12RB1, CREBBP, MGAM, CGAS, DDOST, RAC2, TIFA, ADORA2A, IL9R, GATA3, IL17RB, IRF3, CTSG, KLRC1, ATG13, ATG10, MARCKS, IL4R, CD3D, TRIM22, ATF4, APEX1, DIABLO, SELL, MLKL, TLR9, CD79B, CCR4, FOS, EIF3F, SMAD5, NGLY1, IL10RB, CCR7, CXCL11, NRDE2, GUCY1A1, RNF135, FBXO6, IL11, STAT5A, IFNL1, CD69, CCR2, CSF3, SSR1, SCARB2, IL4, TANK, TAP1, CASP8, PIK3C3, ALOX15, TLR3, IL2, WIPI1, IL33R, GZMB, CRP, ACSL1, PDCD1, ITGAX, FASLG, NLRC4, PNOC, TXK, TXN, MAF, STAT6, HSD11B1, DNAJC10, PRKCA, IFNA8, LYN, FCRL4, CTSL, NFE2L2, NFATC3, VCAM1, PARP9, LEF1, IL3RA, NCF1, MAPK13, IL27RA, TNFRSF10B, RPS6KA1, ACKR3, NFKB2, ARRB2, CRK, CCR3, PSAP, AGT, CD38, STK11IP, PECAM1, CDK4, CASP5, ITGAL, IL12B, CTSS, KLRD1, SOD2, OAS3, CSF2RB, RSAD2, IL33, HLA-DQA1, KRAS, ERN1, LCK, MAPK8, IFNA2, ACKR4, IFITM2, STING1, CD163, NCR3, CXCR4, SDHA, CSF2RA, SIGIRR, IL10RA, TRAF3, TLR6, IL10, BCL2L1, UBE2L6, IFITM3, DEFA4, IL22, PDHB, PTGER4, GSTM4, BDKRB1, HPRT1, ADGRG3, CCL11, CD8B, TRIM56, CTSZ, LCP2, CSF1, CD40, AKT3, GUCY1B1, ITK, ALPK1, CCR5, CCR6, RGMA, ATG7, SOCS1, TNFSF9, NOD2, BLK, PLAUR, IL36RN, IKBKG, FGR, CASP4, RELA, CXCR2, JAK1, GAB2, NOS2, CCL23, RAF1, IL22RA1, CHUK, EPHX2, HLA-DRA, DDX5, CCNC, EOMES, TRIM21, PIK3CA, VSIR, UBE2N, EVL, IL27, NOX1, RNF31, RBCK1, MAFB, PSEN1, MS4A2, APOL6, CCL28, TLR5, KIR2DL1, TNFSF18, IL31, IRF1, EBI3, HLX, IL6, CALM1, MIF, ATF6, AKT1, GBA1, ALOX5AP, IFI6, MAP3K8, SERPINA1, IL17A, TNFSF10, ANPEP, CD44, F5, MYD88, C5AR1, WAS, CXCL14, IL21R, KIR2DL3, STAT4, SYK, TGFB1, PSMB9, CD84, ATG12, CCL27, NEO1, LTC4S, CCL1, CXCR1, NOTCH1, CXCL12, IFNL4, IL5, GLB1, IFNLR1, PRKCD, TYROBP, SPI1, TNFRSF25, MT2A, CCL8, IL21, TBXAS1, UBA52, TNFRSF17, CBL, CAP1, ATP6AP2, ALAS1, AIF1, ITLN1, MRPS7, ULK1, CASP10, IFI44, SAMHD1, KPNB1, IL1A, VAMP3, FOXO1, IFNA6, PIK3R5, IL37, TNFRSF4, IL19, PLIN4, ULK2, CD244, TRAF2, CD22, TAB2, CXCL9, IL1R1, PGK1, IRF9, CASP3, TAB1, MAP3K7, TCIRG1, IL2RA, HLA-DPB1, CD276, CUL1, LILRA5, IL20RB, TNFSF4, LANCL1, CX3CR1, SOD1, IRAK3, XBP1, LTB, PLEKHA1, TLR4, TAP2, NAE1, CSF2, LAG3, TLR8, TBX21, IKBKB, IL7, DTX3L, LTA4H, RPS6KA3, DDAH2, LAMP3, GLA, GK, NMT1, PTPN6, IL20, AP1G1, IL18R1, HDC, FURIN, C1QBP, EGLN1, PRF1, CCR10, PIK3R6, AP1S2, SELENOS, IL18BP, TMEM140, GBP1, OS9, PPIA, GNS, THOP1, LAMP1, CCL17, HLA-DMA, PRKCQ, CCL16, TRIM25, IL23R, IL16, MAP2K7, MAPKAPK2, MYC, TIGIT, MCL1, HMOX1, MAP3K5, TIMP2, PIK3CG, CXCL3, SOCS3, PANX1, IL36A, IL25, JUNB, PSTPIP1, CD3G, CXCR3, LILRB2, ITGAM, IL1RN, LAT2, IL36R, RIGI, OAZ1, PTK2B, RIPK2, PTGER2, ABCF1, C5, ATF2, CD4, TNF, PAK1, LITAF, MAP2K4, GNLY, ATG4A, CFLAR, SPIB, RAB7A, IL17RC, IL5RA, IL17RD, IRF7, IL34, IFIT1, IRF4, CD81, TBP, DNAJA2, IFNA5, IL15RA, TLR7, MEFV, CCL2, CD40LG, RASGRP4, TNFSF13B, GCA, STAT5B, REL, HCST, THBS1, RHOG, BDKRB2, BPI, IL24, CCL20, LILRA6, TRIM33, PLAT, IL36G, LIMK2, TNFRSF9, NKG7, TYK2, SORT1, OSM, CD68, IRAK1, RB1CC1, APOBEC3G, IL38, IFNGR2, JAK3, CXCL16, PIK3R3, IL1R2, IDO1, BCL2, STRAP, PRDM1, CXCL2, ETS1, LGALS3, CBLB, ATG3, ATM, HLA-DPA1, IFNK, SP100, NEU1, ADGRE5, NLRP3, SMAD3, KLRB1, IFNAR1, HAVCR2, MS4A1, IL2RB, CD28, CASP1, XAF1, PLAU, MKNK1, GBP4, ITGB2, SELE, CTSA, CD79A, S100A12, PIK3CB, C3AR1, JAML, NCF2, AHR, PARP1, IFNW1, SIRPA, CXCL5, DERL1, CCL18, IFIH1, RIPK1, HK3, IL11RA, PSMB10, IL23A, CXCL8, IL20RA, FPR2, XCR1, IL12RB2, TLR2, TPP1, PLCG2, IL17RE, DYSF, CARD16, TCF7, ZBP1, CXCL17, CD19, RACK1, CYP2E1, NTNG2, BST2, TLN1, MDFIC, HSP90AB1, BCR, IFNB1, NDUFS8, CCR8, CD70, RASGRP1, HLA-DMB, MARCO, GPX7, TCN2, CYSTM1, TNFRSF18, IL3, RBPJ, CD209, BATF, TOLLIP, CR1, CCR1, JAK2, FCRL2, CD27, IL13, MAP3K3, MX1, LRG1, RNASEL, CCL19, FCGR2A, GSK3B, TRAM1, ACOX1, PELI1, PSMB8, SEM1, IFI27, CXCL13, STAT3, ZAP70, ACSL3, SLC2A3, CTLA4, TGFB2, LAMP2, NLRP1, CSF3R, TGFB3, ICOS, TXNIP, GADD45B, CEACAM3, CD36, CCL5, IFITM1

Column: mmc6.xlsx-04_Housekeeping_genes-Unnamed_1
Caption: Multimedia component 6
Genes (6): GADD45B, PLCG2, TXNIP, PSMB8, UBE2L6, ETS1
